Paper: PMC8803794
Source: Rummagene, which extracts columns of genes from supplementary tables. Genes are given as human symbols even where the study used another organism, and not in the table's order.

Column: 192_2021_4917_MOESM1_ESM.xls-Sheet1-GeneName
Caption: tissues, in this study, we considered several of the enzymes related to ECM processing (ADAMT**S1**)  All of the variants with a minor allele frequency of 5% (XLS 66 kb)
Genes (15): ADAMTS1, ADAMTS13, ADAMTS14, ADAMTS2, ADAMTS3, ADAMTS8, MMP10, MMP13, MMP2, MMP3, MMP8, MMP9, TIMP1, TIMP2, TIMP3

Column: 192_2021_Article_4917.nxml--Gene
Caption: tissues, in this study, we considered several of the enzymes related to ECM processing (ADAMTS**1**)  Genes genotyped in this studyMMP1MMP2MMP3MMP8MMP9MMP10MMP13TIMP1TIMP2TIMP3TIMP4ADAMTS1ADAMTS2ADAMTS3ADAMTS8ADAMTS13ADAMTS14
Genes (17): ADAMTS1, ADAMTS13, ADAMTS14, ADAMTS2, ADAMTS3, ADAMTS8, MMP1, MMP10, MMP13, MMP2, MMP3, MMP8, MMP9, TIMP1, TIMP2, TIMP3, TIMP4
